Source: Rummagene, which extracts columns of genes from supplementary tables. Genes are given as human symbols even where the study used another organism, and not in the table's order.

Genes (96): DES, PTX3, ROBO1, LDHB, GABPB2, IL18R1, KERA, RAB38, PLA2G4E, ATL1, NAPEPLD, F3, FLRT3, CRTAC1, ALB, COL11A2, KIF21A, MDFIC, TRIM2, PTPN4, COL8A2, KCNAB1, CCL4, FKBP14, ABCD2, VIPR2, DLK1, PREPL, SLAMF9, SCN1B, RNF144B, FRRS1L, TATDN3, RHOBTB3, LRRC3B, CPXM2, ALDH1A2, TFRC, SEMA3E, NUDT17, EDIL3, NR4A3, HSDL2, INPP5F, KCNJ9, RNF141, NRIP3, KCNIP4, MET, HES6, SCRN3, VGLL4, LRRTM1, RAMP3, TBK1, P4HA1, KIF5A, SLC7A10, SCRT1, RGS22, GLUL, OAS1, FMO2, TNNT1, UBE4A, CXCL9, OAZ3, ETNPPL, KIF20A, FOSB, AHRR, RAB1A, GSTO2, FAM180B, ANGPTL1, G0S2, GADD45A, RFLNB, PANK3, TNMD, NRXN1, ANO4, PTER, B4GALT6, TNNC1, TNNI3, DIO2, THBS4, PM20D2, KCNJ3, S100G, N4BP3, ATP2B2, KIFC1, SEMA3C, LRRC66
Column: 12864_2021_7570_MOESM8_ESM.xls-Table_S7-Unnamed_1
Caption: identified by RNA-seq in different tissues is shown in Table S5, S6, S7 and S**8**  Additional file 8: Table S8. List of fat DEGs between Yorkshire pigs with high and low FCR

Genes (10): FRS2, GRIP1, CCT2, TPH2, TRHDE, TMTC1, PTPRB, ZFC3H1, FAR2, MYRFL
Column: 12864_2021_Article_7570.nxml--Genes
Caption: putative candidate genes in this QTL region is shown in Table S2. Among the 6**1**  Summary of within-gene significant SNPs for FCR traitCCT2BEST3 CCT2MYRFLFRS2PTPRBTPH2TRHDEZFC3H1GRIP1TMTC1GLIPR1 KRR1FAR2

Genes (14): MYRFL, GLIPR1, TPH2, PTPRB, RAB3IP, ZFC3H1, KRR1, TMTC1, TRHDE, CCT2, BEST3, FAR2, FRS2, GRIP1
Column: 12864_2021_7570_MOESM3_ESM.xls-Table_S3_candidate_genes_for_FC-Unnamed_2
Caption: pigs. All the candidate genes identified by the ISwine platform are shown in Table S**3**  Additional file 3: Table S3. Candidate genes for FCR in pigs identified by the ISwine website

Genes (385): DYNC2LI1, SUDS3, GBP2, DVL3, MRPS5, GPIHBP1, BRD7, TK1, IGFBP2, CPQ, HERPUD2, RIMS1, DCTN5, ETFRF1, TATDN3, GSTT4, TMEM88, IFITM3, RPS16, WAC, RBPMS, NEK1, FAM177A1, ADAM19, MAPK8, SLAMF7, HSPB6, MCF2L, ZBTB33, RBBP6, ARPC1B, TRAK1, TCFL5, LIPN, NQO1, ITM2C, ZMYND8, MYL1, AUTS2, BFAR, CD300C, BCLAF1, MSH3, GFI1, ATP2A1, NOXRED1, ARHGAP5, GKAP1, RPL37A, TNNI2, ZNF800, ASRGL1, HSDL2, RAC2, SERPINH1, CNOT9, COL1A2, P2RY4, UBD, GTF2F1, HSD17B2, C6orf132, C9, TMOD4, SH3GLB1, RBM12B, LDB3, YTHDC2, ATXN2, SCN3B, NSUN3, FKBP2, TNNT3, FNDC7, CCDC149, CTTNBP2NL, TAF4, CCNY, ALYREF, ZMAT1, MT-CO3, CCDC14, NXN, ACTN3, BCL10, MYBPC2, CRISPLD2, TP53INP2, DROSHA, UBAP2, MRTFB, PLP1, NDUFB8, NAGS, LMOD2, AK1, RSRC1, CTNNA1, DCDC2, COL3A1, NAA60, ISG15, PSPH, GALNT7, CNOT4, MT-ND4, GORASP2, NTAN1, RGL2, LUZP1, MECP2, S100A2, PSIP1, PIAS1, RPS3A, SIMC1, PHF21A, CCL16, PIK3IP1, COL14A1, MT-ND1, COBLL1, TAB2, RPS23, HMBOX1, DDI2, TP53, TIMP1, DPT, NFAT5, PLIN5, TET2, SEC22B, COX7A1, KIF20A, YLPM1, SLC25A45, SPMAP2L, SLC11A1, LUZP2, CBLB, NFIX, SLK, LRRC8D, CDC42SE2, FGFRL1, MT-ND4L, SULT1B1, ANKRD12, FAM133B, COL6A5, PDRG1, TWF2, CPNE8, FSCN1, PHF5A, ZFHX3, ATG3, MYL2, NEURL1, GUF1, PON3, SERPING1, ANGPTL8, CFP, MYL3, ASXL1, FNDC1, DGKI, CDK5RAP2, MGAM2, H3-5, CDK8, ADGRG1, PLEKHN1, MFNG, CRK, LGALS1, PCSK5, EMP1, UBE2D4, CFD, ARL4C, CDH7, TLR3, ZNF25, GABARAP, PIK3C3, MYOT, SLC6A20, HCK, BIN3, DCLRE1C, HTATSF1, IL13RA1, TFG, PPP1R3A, FOXA2, SEC62, MAPDA, VPS36, CD93, C21orf91, P4HA1, GPNMB, KCNK5, MRPL12, SUMO3, RPP25L, MDC1, LIN7C, SLAIN2, CDC14A, AGBL2, ZNF184, CKM, DNAJC15, KLF10, DCXR, NUFIP2, PAF1, HPGD, KTN1, F5, PLD4, GPS2, RNF20, ZNF358, CHL1, MESD, CPT2, ANKRD13A, SERAC1, FOXJ3, LAMB3, RELA, FETUB, FAT1, VIL1, MT-ATP6, OTUD6B, PROSER1, SLTM, NME3, SPINT2, AIFM2, GATB, MGMT, TMEM123, FAM222B, TEAD2, ENSA, NR1D1, ACBD3, MZB1, MCFD2, UBN2, WDR62, STON2, ARL6IP6, TTC39B, ALDOA, TMEM63B, PAPLN, BAG1, MT-CO2, ALDH1A2, PROCR, FYB2, RNF2, XIRP2, CDKN3, RPS9, MSR1, MANEA, ZC3H13, SNRNP25, RNF217, COL1A1, PET100, RPAP3, RSRC2, THOP1, MYH7, EMID1, NHERF2, FCN2, BAG3, HES4, ADI1, SPRTN, SLC10A7, RABEP1, MRPL22, ATAD3A, SOS1, PPP1R3C, TCAP, C1QA, INO80D, NFIC, DEK, SRRM1, NPLOC4, FLNC, MAP7, GRWD1, TRDN, PNN, RNMT, CCND2, MT-ND5, TBC1D31, SPATS2L, CCDC25, XIRP1, GPN3, ALDOC, SCAPER, GYS2, ZNF584, CCDC50, SYT13, CALD1, C5orf34, CINP, TCTN1, GLTP, CPZ, CCL5, SNED1, PRDM2, POU2AF3, SSH3, FAU, IRF5, BPTF, SF3B6, DNAJC8, PIGT, TNNT1, BRD10, CEP128, CACYBP, RWDD1, TAOK1, TNNC1, RIPOR1, HEPACAM2, CDH13, DLGAP5, LGALS3, NSRP1, EIF4EBP2, GSTA4, MYBPC1, MT-CYB, SLN, PAWR, ANGPT2, HIPK2, TNNC2, MT-ND2, PPARGC1A, ZNF777, USP21, SLC25A44, SOS2, NPSR1, ST6GALNAC4, FEM1A, CD164, TP53I11, NCOA1, PMF1, PDLIM7, MYL11, IL7, RAB8B, OSBPL9, ENO3, DHDH, SLC27A6, MX1, ADISSP
Column: 12864_2021_7570_MOESM6_ESM.xls-Table_S5-Unnamed_1
Caption: differentially expressed genes identified by RNA-seq in different tissues is shown in Table S5, S**6**  Additional file 6: Table S6. List of liver DEGs between Yorkshire pigs with high and low FCR

Genes (91): PAAF1, LDHB, HCN1, CFAP300, CSF3, SACK1C, SLC29A2, KAZN, ZNF396, TMED3, LAIR1, SLC5A4, WDR17, SLC22A23, AGER, SPON1, ARID5B, TLR8, CDKN3, CXCL9, PON3, CENPE, SRXN1, AIF1L, NPL, UNC5B, CADM3, PCDHB7, SLCO1A2, UBE2C, SAP30, CDHR4, DZANK1, SHISA2, KBTBD8, UAP1L1, CYP1A1, NOXRED1, GPA33, HCK, METTL24, PPARGC1A, METRNL, SDR42E2, PDE7A, TLCD3A, CCDC170, NTN1, ARG2, DYNLRB2, MKRN3, KIF24, SPOCK1, SLC22A16, DBX1, RSAD2, WNT11, ADAMTS8, ICOS, GMFG, SLC67A1, PEX13, GDNF, NOS1, PMF1, AMPD3, LIPG, FTO, ACTBL2, PRKAG3, JUNB, MCRIP1, LRP2, HSPA6, CD247, SCD, RAB3B, SLC35E4, ETNPPL, SYNJ2, PAPSS2, CDC25C, CCL5, GATB, ASPDH, ZNF165, ALDH1A2, MPP3, TMC7, OAS1, SIM1
Column: 12864_2021_7570_MOESM7_ESM.xls-Table_S6-Unnamed_1
Caption: expressed genes identified by RNA-seq in different tissues is shown in Table S5, S6, S**7**  Additional file 7: Table S7. List of muscle DEGs between Yorkshire pigs with high and low FCR

Genes (933): CHST8, NDNF, JAK3, DPYD, RHOD, KCNK12, NEUROD1, WNT3, FRMPD3, VWA7, HAPLN4, CYBA, C1QL2, MPEG1, KCND2, GIPC2, VIPR2, GNA15, CYRIA, GUCY2D, SLC22A8, TAGAP, CFAP70, PMCH, SCTR, S100A11, KCNJ3, GLP2R, OTULINL, SIM1, LAIR1, NPPB, SYT1, TP53I11, SYT12, ADRA1B, BSN, CHODL, PAK6, WFDC1, KCNC1, KCNIP4, NPR1, HRH3, CYP2S1, PRKCQ, SH3GL2, PLA2G4F, GPX3, ATP2B3, ACOT12, CYP4F8, NPTXR, IGSF3, PTPN4, BTN2A2, PAPPA, EHD3, SLC25A16, KCNN4, ALDH1A2, NR5A1, NBEAL2, FAM110B, FCGR1A, KNDC1, SLC17A6, GMFG, OVGP1, CD101, TIFAB, SLC5A7, PTK2B, MFAP2, TRNP1, SACK1G, FOXP2, NEURL1B, GAST, CUX2, UNC93A, BARHL1, ENPP5, CCKAR, KCNQ3, ARC, ZIC4, LTB4R2, GDA, NCF1, PTGER3, CLMN, SLCO1C1, FZD5, LXN, DAGLA, C1QA, PPP1R14C, ANKRD6, ITGA5, HOMER2, DOK7, TEKTIP1, DLX1, COL6A3, DLX2, CCRL2, PENK, DBNDD1, PNCK, SYK, NTNG1, KCTD8, SRD5A2, HS6ST3, VSTM2B, RTN4R, MAB21L1, GHRH, EYA1, ARHGAP45, IRF6, CA7, RGS1, CHRNA4, FRMPD4, OXT, ADRA1D, HSPA12A, ADORA3, CHRM4, B3GALT1, CPA1, ATRNL1, AVPI1, ZC3H12D, LYL1, ADGRF4, SH3BGRL2, MEIS2, ECEL1, PPL, CCK, INPP5J, CD86, ESRP2, SDC2, ADCY8, PIRT, GRIN2C, SPON2, RPS6KA1, GSTM3, RGS7BP, PAMR1, GPR35, NTS, KCNG1, GABBR2, VSNL1, CRHR2, CMTM2, ESPN, CA4, FGR, RDH12, SYNPR, LRTM2, NRIP2, TDRD1, AVP, CRHBP, NEXN, KCNF1, CCL5, FERMT3, ESRRA, GATA5, TAC1, ETV1, RASAL3, SCRT1, IRAG1, GAL, TNFRSF1B, NEFH, MLXIPL, WDFY4, TMEM61, VAX2, KCNG4, OBSCN, CFAP65, IL1RAP, STRC, ESR1, POU4F1, RIMS2, RTN4RL2, TXNIP, MAB21L2, CIMIP2B, OPRK1, TLR1, KCNJ9, GRM2, CDH23, ABCC3, C8orf34, HLF, ADAM28, RASD2, MAB21L3, CDR2, ELF4, KCNMA1, CDKL5, REC114, EDDM3B, ARID5A, KCNK13, RXFP1, PAK1, SLC16A9, PHACTR2, IL16, PRKCD, SLC35D3, PTH2, MICAL1, SLC66A3, ATP2B1, SPDEF, CFAP77, RORA, GNG8, KRT5, LPXN, UPP1, KCNAB2, PRRG4, IL17C, STK26, CHRNA2, BPIFC, IQSEC3, HNF1B, LURAP1L, CTXN1, LHX9, ALOX5, GABRA1, PANX2, ST6GALNAC5, GABRE, PTGDR2, CNR1, CD14, OSBP2, BHMT, ENTPD8, PLCB4, SLC6A17, TRPV1, KCNK6, TBATA, RAB37, NTRK1, PLVAP, ALX3, KCNAB1, DLGAP3, ADRA1A, IFT57, NWD2, SYT7, STK33, IRX5, JAML, WDR90, ARHGDIB, HK2, DMBX1, SP8, ADAM11, TENT5A, DOCK8, REELD1, SPRY4, CLMP, JCHAIN, SSH3, ISM1, MRC2, KCNQ5, ESRRB, C5AR1, ANKRD34B, PIK3AP1, DDIT4L, VWA3A, LCP2, SIM2, STXBP6, NMT2, HAVCR2, HECW1, SEMA7A, GPR151, ARHGAP25, TRMT9B, RASL11A, PPM1J, GNG13, GALNT9, LY75, DIO2, LMO7, DCDC2, WIPF3, RGR, TENT5C, RBFOX3, DIRAS2, MS4A7, HPSE, SYNPO2, STAT4, RD3L, RGS8, GABRB2, LRRC55, ADAMTS2, SEL1L3, NGFR, GCK, COL23A1, GABRA5, ADAMTS8, CARD11, CAPN3, SPATA6L, PLCH2, CLGN, RHNO1, PTPRE, WLS, CCDC33, AOX1, CASQ2, SLITRK6, ARX, CPLX1, TSPAN18, CHRM2, AMZ1, ADARB1, ANKRD24, TGFBI, GPR149, GPR12, SIX3, MOXD1, RGS9, DGKK, FYB1, RIPOR3, GIMAP4, ODAD3, MYCN, GLP1R, PPP1R1B, ITGAM, DLK1, DENND1C, PEG10, DRC1, ELF1, GIMAP8, ADRB2, BAIAP2L1, FBXL16, ADCY1, SASH3, SHOX2, VWC2, ITGB4, BAIAP3, KIAA0408, TIAM2, GSTO2, GPR50, SDR42E2, SLC49A3, CACNG5, SCGN, GAD2, PLXDC1, OAZ3, HCN4, CCBE1, GBX2, HBB, DOK2, ICAM5, CDK16, EHBP1L1, NR1H3, LYPD1, CXCL9, FRMPD2, C1QB, TH, HMX2, RIMKLA, FES, BRS3, TP73, ZIC3, COL4A3, WNT5B, DLX6, TMEM41A, SNX20, ARHGAP4, NRROS, ARL4C, CSF1R, CD68, SLC7A8, TRAF5, SACK1B, PLEKHD1, NECAB1, MME, C1QTNF6, TLL1, GRID2IP, PTPRQ, RELL2, NR4A3, CPLX3, GABRQ, CDHR5, SNCA, STK32B, TSHZ3, SEMA3E, SLF2, FGD3, ZNF804A, TLR4, IRX3, ZDHHC22, COL11A2, CALCR, CACNA1G, KCNC3, CYB5R1, SLIT3, CROCC2, GPR101, ADA2, CIT, SH3RF2, GRIN2A, NDUFAF4, OAS1, EFR3A, MYH8, MR1, MYD88, GZMK, ASMT, PCP4L1, SYNDIG1L, NRN1, CCDC190, HPS5, RAC2, NKX6-1, CACNA1I, BTK, LRRC14B, NAPSA, SMPD3, ADAMTSL1, VILL, EPN3, PAK5, FGD2, CHRNA3, MILR1, RASL10B, SCIN, PTGIR, NFATC1, KCNH2, B3GNT4, CFAP74, TESC, HS3ST1, PCP4, RHOH, ST14, NR0B1, C1QC, SHANK3, CARTPT, PLCD4, HPGD, ITGB2, LSM11, ASIC4, NCF4, KITLG, THBS2, EVI2B, AKNA, MAMDC2, LRRC25, FJX1, PTPN3, ZIC5, PDE3B, SLC9A3, NAALADL1, CD2, CRISPLD1, NCKAP1L, HCLS1, ASS1, RGS10, TACR3, CPB2, DAO, SCIMP, GUCY1A2, CCR1, CSF3R, OTX1, PTAFR, TDRD9, PRLHR, CDK14, AKR1E2, ADAMTS13, GREB1, GNAL, GRM4, SYT2, SLC7A7, DNAAF1, LAX1, TRH, CTSC, CCN3, CARD9, MCTP1, LDLRAD2, PTPRC, F5, NPY, LRMDA, DNAI1, GDPD5, CPXM2, CD48, SCT, LOXL1, MCTP2, MYBPC1, ZMAT4, TSHR, USP43, RAB27B, TRIM38, DOK1, TMEM163, CNTN6, CYTH4, OSBPL5, MT4, LRRC3B, OSBPL3, NPW, CHAT, TCERG1L, INHBB, DRC11, SCN1B, PDP1, MT-ND6, SPOCK3, GALNTL6, ANKRD34C, HCK, CNTN4, SLC17A8, CAMKK2, GATA3, IKZF1, KCNB2, PRCP, STC1, IRAG2, PLD4, IL4R, RTL9, C2, CCDC68, LCP1, PRKCG, HCRTR1, LRIT1, RGS4, LTC4S, CAMK4, KIT, HCRT, HS3ST5, ILDR2, OIP5, RAB38, B3GLCT, CCDC136, KPNA7, VWA5A, NME9, ACSM5, PLCB1, MYO1F, ADCY7, TEKT1, FRMD3, BMP7, ARMC3, MARCHF3, TOX2, BNIP5, ANKRD23, PITX2, GABRD, PTPN6, STING1, TLR2, CASP1, RASAL1, CD164L2, PERP, IRX2, CHST4, PLCB2, TRPC3, SLC9A2, OLFM1, CEACAM16, C3, LRRC39, GCH1, APOM, TCF7L2, NFAM1, COCH, IL6R, CRH, MINAR1, RCVRN, GPR4, CRYBG1, ADARB2, HSD17B6, POU2AF3, GPSM3, ANKRD34A, RASGRP4, CST3, COL25A1, SPHK1, LDHB, NDRG4, SHISAL1, PRKG2, FEZF1, TTC9B, SLC1A5, IRS4, ENTPD2, EPHA8, PKIB, IGFBP2, LSP1, PLA2G10, STUM, PRMT8, DLGAP1, DNAH10, ZIC2, TIPE2, MYO1B, C10orf105, NPR3, BCL11A, NOXA1, GRIN3A, HAP1, STYXL2, SCN5A, WNT5A, PDE7A, DUSP9, SV2B, CMTM7, TNNT1, CTNNBIP1, LHX2, SIPA1L2, PRPH, MEP1B, KCNV1, RAP1GAP, LGR6, RGS16, TYROBP, KCTD13, CITED1, NGB, ADAMTS12, PARPBP, NCS1, TSPO, ALPK1, NKG7, SCG2, INPP5D, PIK3CG, LPCAT2, UNC93B1, GPR68, ASB11, PTGFR, DAPL1, GPX6, UNC5D, PLAUR, PPP4R4, FCER1G, TULP1, COL12A1, CACNB2, PYCARD, SLC44A3, TIAM1, MCF2, MAF, FNDC5, RUNX1, ARL11, FZD10, HDC, APLNR, PAGE2B, KCNA4, TMPRSS13, CPNE4, SPOCK1, FERD3L, NFATC2, PIEZO2, CA12, IRF5, PGBD5, MAP3K5, GRIP2, BEX5, BEND4, DIRAS3, SLC30A3, SLC24A2, SNTB1, CHST13, KCNN2, SYT6, E2F7, SIRPB2, TREM2, OTOF, TSPAN12, EMID1, BIN2, CD37, CDHR3, HRH1, LOXL2, SERTM2, MC4R, P2RY11, USP6NL, PTGS1, DKK2, RASL11B, FRRS1L, ISL1, ADAMTSL4, NEUROG2, SLC8B1, GABRA4, IL21R, MGAT5B, MYO7A, LRRTM1, TANC1, AQP5, RASGRP1, CDKN1A, SST, NPVF, GPR153, SLC14A1, KCNJ4, ARHGAP30, SCN1A, CEMIP, CLRN3, COL1A1, KIAA2012, ZIC1, WAS, SLC2A5, LRRC7, RASGRF1, MORN3, GABBR1, LINC02210-CRHR1, LEF1, TMC3, OTX2, GAB3, AR, PNOC, SLC10A4, CX3CR1, DOCK2, PRR35, TSPEAR, PROM1, TMEM255A, MARCHF11, TNFSF15, P2RY13, GPR139, SLC24A3, NLRP3, CD53, NTNG2, CSF2RB, KCNC2, CDX1, DGKH, CCN2, CHRNA5, DLEC1, CYBB, MBNL3, TTC24, IFI30, ABTB2, ACTN2, TIGAR, SOX14, SLC17A7, LRRC43, GABRR2, CACNB4, VAV1, AAK1, MPPED1, TACR1, ALOX5AP, KCNA2, SNCB, GALNT14, SYT9, GNGT1, SSTR2, RDH5, NR4A2, SCNN1B, OTP, SPATA18, MARCHF1, SUSD3, AHRR, HMX3, DLX3, BATF3, CHRNB3, RTL1, LAPTM5, PDE4A, NRK, ZNF385D, OLFM3, PKLR, P2RY6, CLEC2L, RTN4RL1, DEF6, SV2C, FEZF2, NFKBIZ, HAS1, KLHL35, CD40, XKR4, TNFSF14, KCNK1, DLX5, VAV3, CD84, LYG2, PCSK2, ADAMTSL3, EPHA4, CHM, SH3TC1, ENC1, DHRS7C, CRYM, LHX6, PALD1, C16orf89, CCR5
Column: 12864_2021_7570_MOESM5_ESM.xls-Table_S4-Unnamed_1
Caption: A mutation in the TPH2 gene may influence the expression of the neurotransmitter serotonin (**5**)  Additional file 5: Table S5. List of hypothalamus DEGs between Yorkshire pigs with high and low FCR

Genes (9): FRS2, CCT2, TMTC1, TRHDE, FAR2, ZFC3H1, PTPRB, MYRFL, TPH2
Column: 12864_2021_7570_MOESM2_ESM.xls-Table_S4_Summary_information_of-Unnamed_7
Caption: GWAS and the putative candidate genes in this QTL region is shown in Table S**2**  Additional file 2: Table S2. Summary information of significant SNPs and candidate genes for the FCR trait

Paper: PMC8063444
